Paper: PMC5665372
Source: Rummagene, which extracts columns of genes from supplementary tables. Genes are given as human symbols even where the study used another organism, and not in the table's order.

Column: v1.xml-Table_2-Gene_symbol
Genes (53): TNNI3, CRELD1, LAMA4, MYLK2, DSC2, PRDM16, CRYAB, FLNC, PLEC, LDB3, DMD, KCNE1, PRKAR1A, TMPO, GATA4, EYA4, CITED2, RYR2, ABCC6, MYBPC3, RAF1, TNNT2, FKTN, SCN5A, DES, ANG, MYOZ2, SDHA, VCL, BAG3, MYPN, SYNE2, FLNA, MYH7, SYNE1, NEXN, TTR, ACTC1, TGFB3, TNNC1, TBX1, MTMR14, RBM20, TPM1, MYL2, PRKAG2, MEF2A, DSP, MYH6, PSEN1, LMNA, FLT1, TBX20
